Paper: PMC6857208
Source: Rummagene, which extracts columns of genes from supplementary tables. Genes are given as human symbols even where the study used another organism, and not in the table's order.

Column: 12967_2019_2128_MOESM3_ESM.xlsx-DEGs-Supplementary_table_2
Caption: indicating clear differences between treatment groups at the mRNA level (Fig. 2a). We identified 8**3**  Additional file 3: Table S2. Differentially expressed genes in T cells co-cultured with or without tolDC or imDC
Genes (81): IL26, EGR1, NFATC2, RUNX1, BCL2L11, CCL8, BCL3, C1QBP, CCR2, LITAF, GZMK, MAPKAPK2, MAPK1, IKBKE, C4BPA, CCL3, TNFRSF8, CXCR3, CCL7, ITGB2, LEF1, TNFAIP3, LAG3, CSF1, CD79B, CXCR6, CD9, CD59, CD79A, CRADD, CD86, GZMA, EOMES, SOCS1, IRAK2, TNF, CCR1, SLAMF7, CD28, TP53, PLAAT4, IL6R, TNFSF13B, ICOSLG, PTPN6, MBP, SMAD3, IFNAR2, FADD, PLAUR, PYCARD, GPI, CCL5, IRF8, CCR5, CD4, GFI1, TAP2, ITGA4, JAK3, BATF3, PRF1, DPP4, PRDM1, EBI3, NFKBIZ, CCL4, TAGAP, ICAM2, SLC2A1, STAT1, TRAF5, TNFRSF11A, MALT1, MR1, CD36, CD81, GNLY, GZMB, TBX21, HAVCR2

Column: 12967_2019_2128_MOESM3_ESM.xlsx-DEGs-Unnamed_6
Genes (10): TIGIT, IL16, GBP1, CCR7, TGFBR2, CISH, SELL, IL23R, TLR1, IL18RAP

Column: 12967_2019_2128_MOESM4_ESM.xlsx-Supplementary_table_3-Gene_Name
Caption: files. The complete processed expression data from Nanostring experiments are attached as Additional file **4**  Additional file 4: Table S3. Complete Nanostring dataset
Genes (573): TYK2, IL22RA2, TNFRSF4, MASP2, IL7R, LEF1, CARD9, KLRC4, CR1, TFRC, CEACAM8, NOTCH2, IL13, ABCF1, CD82, IL10RA, FN1, NFIL3, NFKB2, CCL11, SIGIRR, CSF2, MARCO, ARHGDIB, PDCD1, AHR, PDCD1LG2, CD3E, STING1, ITGAL, TNFRSF8, S100A9, ICOS, CD209, NCAM1, ICAM1, CCL2, PLAU, CD1A, XCL1, IRF5, IL27, RORC, CD7, CEACAM1, IRAK3, ATG5, ATM, C1R, MR1, CD2, CD86, TNFRSF17, IL9, MAPK1, FKBP5, LAIR1, NOTCH1, ADA, TCF7, TNFRSF13C, KIR3DL3, IL11RA, BID, C3, TNFAIP6, APP, OAZ1, STAT2, IL1A, TBK1, CSF2RB, KLRG2, EEF1G, LTF, SMAD3, LILRA5, EGR1, IL32, ITGA4, C5, CD70, IL23R, CD58, IL1R1, MX1, SERPING1, ABL1, CCR5, CSF3R, CD34, CD1D, IRF8, CCR7, TNFRSF14, GATA3, CCL16, KIR3DL1, CD46, CFB, PTPN6, C1S, PPBP, SMAD5, IL22, CCL3, CXCL8, MAP4K2, NCR1, ITGA5, LAG3, IFNAR2, POLR2A, TNFAIP3, CTSC, MBP, GBP5, TNFRSF1B, TP53, TNFSF10, GPI, BCL10, IKZF1, S1PR1, BTLA, RTRAF, SELL, CD48, GP1BB, IL10, TGFB1, HLA-DMA, TLR9, IFNL1, STAT3, CCL18, HLA-DPB1, IL6ST, TNFRSF11A, SOCS3, PSMC2, GAPDH, C7, IFIH1, CYBB, ATG10, LILRA6, IL19, CLEC6A, TNFSF15, IRAK4, PLA2G2E, CMKLR1, EDNRB, CXCR6, RELB, SH2D1A, TLR8, NCF4, IL6R, CD276, IFNL2, CD96, PTGER4, IL26, STAT4, CD79B, CXCR1, BLNK, DEFB103B, TAP1, VTN, IFNB1, CCL26, IRF3, PSMB7, C8A, CISH, ZAP70, CXCL11, CD163, CFH, LILRA4, ATG7, IL17B, HLA-DRA, PTAFR, CCL22, C1QB, IKBKE, KLRK1, SLAMF6, SRC, PML, KCNJ2, BTK, RELA, TRAF1, SLC2A1, ICAM5, TNFSF12, ZEB1, AICDA, CD244, CLEC4E, LILRB1, TRAF2, CXCR2, LCP2, LAMP3, CD9, HAVCR2, PSMB8, ETS1, FADD, TBX21, TAGAP, ITGAE, HLA-DOB, CCND3, IL13RA1, LILRB4, RAG1, SLAMF1, NT5E, CD99, SKI, IL15, C9, C1QBP, S100A8, IL12A, NLRP3, CCR10, GZMB, LTB4R, CD19, CCL19, CD160, CFP, TRAF6, TAL1, MBL2, TCF4, IGF2R, FCAR, CD81, CLEC4A, IKZF2, DPP4, KLRF1, BCAP31, PSMB9, RAG2, IL33R, IFNG, DEFB1, CFD, HLA-A, IL20, CTSG, SYK, TRAF3, KLRB1, TOLLIP, PRF1, ICAM2, IKBKB, KLRC2, LILRB5, CXCL12, ENTPD1, IL4, ARG2, PDGFRB, HLA-DRB3, LILRA1, IL5, GBP1, ITGA6, NOS2, MALT1, IDO1, SLAMF7, MAPK11, STAT5A, GZMK, CD53, CLEC7A, SELPLG, PAX5, PTPN2, BCL6, CCRL2, LTB4R2, CX3CR1, PDGFB, TNFSF4, CASP8, G6PD, CIITA, SOCS1, TBP, FCGR2B, TIRAP, CCR1, CXCL13, ICOSLG, POLR1B, MAP4K4, TLR3, TNFRSF10C, IL1RN, MS4A1, IL2RA, IL2, CD40, CEBPB, CCL15, IL12RB1, CD44, SDHA, GZMA, CTNNB1, STAT5B, CSF1R, CDKN1A, SPP1, NFKB1, MUC1, C1QA, CR2, GPR183, TNFSF13B, ILF3, TICAM1, ITGB1, CASP3, PSMB5, IFNAR1, PLAUR, STAT6, PIGR, VCAM1, PSMB10, DEFB103A, FCGRT, PDCD2, ITGB2, CD4, IL17F, CXCL10, TNFSF11, XCR1, RUNX1, CD40LG, ITLN1, C8G, CD8A, IL18, PRDM1, CD74, ABCB1, EGR2, FAS, CASP2, CXCL2, HFE, TRAF5, ATG16L1, IFITM1, TAPBP, CEACAM6, CCR8, FOXP3, KLRD1, EBI3, TUBB, IL17A, CD164, C2, PLAAT4, IL18R1, TGFBR2, PSMD7, CCL13, MYD88, TNFRSF9, ZBTB16, MIF, IFI16, LILRB2, SELE, HLA-DQA1, IL1R2, JAK2, MSR1, CD8B, FCGR2A, CXCR4, JAK3, LILRA3, KLRC3, NFATC1, TLR2, HPRT1, IL23A, ALAS1, IL16, IL18RAP, C4BPA, IL2RB, IFI35, CDH5, ITGAX, ITGAM, IRAK2, LIF, CXCL1, JAK1, TNFSF8, IL1B, CFI, LGALS3, CASP10, CCL4, CCL5, MRC1, MAPK14, ATG12, CCL7, HLA-C, HLA-DPA1, CD5, C6, HLA-DMB, ELP1, ARG1, PRKCD, KLRC1, LY96, MAP4K1, PECAM1, TLR7, MAF, CCL23, RPL19, EOMES, B3GAT1, CXCL9, CD83, TGFBR1, CD24, PTK2, IFNGR1, TLR1, PPIA, XBP1, TIGIT, CSF1, MAPKAPK2, AIRE, POU2F2, IL7, CD274, CLU, UBE2L3, CD6, PLA2G2A, MCL1, IL2RG, CD80, CCR6, LCK, MME, STAT1, BST2, BATF3, NFATC3, CD14, CD22, IRF7, IL6, TNF, CD27, CD79A, CD247, IRAK1, LTA, NOD2, TLR4, HRAS, IL12B, LITAF, RAF1, CCL8, CXCR3, KIT, CD59, IL3, ITLN2, CD28, LILRB3, IRF1, HLA-DQB1, KLRG1, GNLY, NFKBIA, HAMP, C8B, GUSB, TRAF4, LTBR, DEFB4A, CUL9, ICAM3, GFI1, NOD1, CRADD, KLRF2, IRF4, FCER1A, NFKBIZ, HLA-DRB1, POLR1G, TGFBI, ICAM4, IL21R, BCL2L11, IFNA2, CD36, CX3CL1, PYCARD, CD55, FCER1G, CLEC5A, CCL24, KIR3DL2, DUSP4, IKZF3, BCL3, IL4R, IL36R, BST1, IL1RAP, THY1, B2M, NFATC2, BATF, CAMP, CASP1, CHUK, TAP2, IFIT2, TNFRSF13B, FYN, PTPN22, LILRA2, BCL2, CCL20, MASP1, HLA-B, CD3D, IKBKG, TLR5, CTSS, IL21, PPARG, BAX, PTGS2, IRGM, CCR2, ITGA2B
